Paper: PMC5043580
Source: Rummagene, which extracts columns of genes from supplementary tables. Genes are given as human symbols even where the study used another organism, and not in the table's order.

Column: rsob160183supp3.xlsx-NKX2_5_PPIs-Interactor2
Caption: Supplementary Table 1
Genes (20): NKX2-5, JARID2, ID2, KDM6A, HDAC1, SMAD4, MEF2A, FOXH1, ID1, ID3, BMP4, TBX5, FBXO25, HIPK1, GATA4, CAMTA2, NOG, CSNK2A1, TLE1, SRF
